Source: Rummagene, which extracts columns of genes from supplementary tables. Genes are given as human symbols even where the study used another organism, and not in the table's order.

Genes (275): BAGE, PAX5, CXCL10, VEGFA, FOXP3, CD7, IL1RAPL2, POU2AF1, CTCFL, CD247, XCR1, CD1A, CTAGE1, LILRA4, MAGEC1, CLU, GZMB, IFNG, S100A7, CD86, TARP, KIR3DL2, SELL, ROPN1, TXK, CFP, CD79A, C3, PRF1, IDO1, TIGIT, IL12B, MICB, SLAMF6, CD3D, LCN2, MEFV, IL21, TNFSF15, CD80, CXCL8, CCR3, PDCD1, TNFSF13B, CD1C, TLR8, IFI27, KIR3DL3, CD40LG, CD160, CD8A, ITGA2B, GAGE1, MAGEC2, IGLL1, IRF4, CD27, ST6GAL1, CSF3, PPBP, FUT5, SLAMF1, TBX21, CCL19, LTK, CD22, BTLA, SELPLG, MASP2, CFD, ITGAL, IL7R, RRAD, EOMES, CD19, CD48, ITK, CD5, BST2, CCR1, IL18RAP, CLEC7A, IL2RB, CD3G, IL7, IL2RA, IFNL2, TAP1, ATM, CD8B, CT45A1, CCR6, MS4A1, ZAP70, LTB, ALCAM, CYBB, CCR5, AIRE, MPPED1, TLR9, CD28, STAT1, VCAM1, KLRB1, LAMP3, CSF2RB, IL13, TAL1, CXCL9, CD274, LRRN3, TNFSF14, PDCD1LG2, LILRB1, IL1A, IL22RA2, CCL25, CXCL14, IL17B, TNFRSF9, CD244, CD79B, CD38, IFIT1, IL22RA1, IFIH1, GZMK, FCGR1A, CCR7, LILRB3, ICOS, FLT3, TNFRSF13B, PLA2G1B, LBP, IL27, C9, CTSG, SPN, TNFRSF13C, IFNB1, CASP10, IL2RG, CCL27, TNFRSF8, C7, CFB, NEFL, IL4, CTLA4, STAT4, CLEC6A, CARD11, ISG20, RUNX3, CR2, JAK3, LAG3, IRF1, FUT7, LTF, CCL8, CXCR5, CD1E, IL13RA2, ICAM4, S100A12, CCL14, MASP1, IL12RB2, SYCP1, CD3E, CD180, IL5, CCL4, SH2D1B, MARCO, CCR4, CTSW, IFNL1, XCL2, CCL5, BLK, CXCR2, PTGDR2, KLRC2, IL3RA, SEMG1, C8G, IL23R, IFITM1, IL1R2, SLAMF7, EBI3, NCR1, OAS3, IGF1R, IFNA17, HAMP, S100A8, IRF8, DDX43, PSMB9, CD1D, TNF, CHIT1, CD53, IRF7, LY9, IL12A, IFNA7, C8B, CD96, LILRA1, CXCR3, MX1, CXCL13, TLR10, TPTE, TNFRSF17, BTK, CD2, SH2D1A, CXCR6, CCL28, ISG15, NCAM1, IL32, GZMH, IL17F, ABCB1, IL5RA, IL21R, TLR7, TNFRSF18, MST1R, LCK, AMBP, IL12RB1, KLRK1, CXCL11, MAGEA3, ICAM1, CLEC4C, FCGR3A, SOCS1, IL18R1, CD37, MAGEB2, CD70, IFIT2, LTA, KLRD1, BLNK, GZMM, CCR2, CD6, GNLY, FOXJ1, KLRG1, PRAME, NOD2, CEACAM8, PMCH, CCL21, IL24, KLRC1, CXCR1, FCER2, ELANE, CLEC5A, GZMA, PTPRC, BATF
Column: mmc1.xlsx-1C_PAM_Centroids-Supplementary_Table_1C_PAM_centroids

Genes (157): TARP, CD244, LCK, BST2, CD8A, IL7R, LTB, KLRD1, ISG15, LILRB3, CTSW, SLAMF7, OAS3, MS4A1, PDCD1LG2, CD3D, IDO1, CD53, CD96, CD28, TNFSF13B, CSF2RB, CCR1, CCR5, CXCL9, IL21R, GZMM, ICOS, GZMH, FLT3, IRF1, CARD11, SLAMF1, PRF1, RUNX3, JAK3, FCGR3A, TNFRSF9, SELPLG, BATF, IFIT2, PDCD1, ICAM1, IRF4, IRF8, STAT4, HAMP, CD80, SLAMF6, CD79A, CLEC4C, CXCR3, CCL4, C3, CD8B, TNFSF14, ST6GAL1, TNFRSF8, ZAP70, IL2RB, CXCL13, CD3G, CD7, CXCL10, TBX21, IFITM1, TLR8, SPN, TAP1, GZMA, TNFRSF13C, CD22, ITK, LAMP3, CD180, SOCS1, CD37, MEFV, PSMB9, BTK, SH2D1A, CYBB, KLRC1, CD79B, LAG3, LILRB1, CD274, CCR6, IL3RA, SELL, IRF7, CD19, CD27, VCAM1, IL2RA, FCER2, IL2RG, CD6, KLRG1, KLRK1, FOXP3, TNFRSF17, TIGIT, TNFRSF13B, BLK, CD247, IL12RB1, IFIH1, CCL5, ABCB1, TXK, CCR4, MICB, STAT1, POU2AF1, CXCR6, FCGR1A, CD3E, EOMES, NCR1, BLNK, EBI3, ISG20, KLRB1, CCR7, ITGAL, MX1, IL22RA2, TLR7, CD38, IFIT1, CCL8, LTA, TLR10, GNLY, GZMB, CR2, CCR2, TNFSF15, CD86, CD5, CD1D, TNF, IFI27, IL32, CXCL11, IL1R2, CD2, CXCR5, MARCO, CD48, LY9, IL18R1, KLRC2, BTLA, PTPRC, GZMK
Column: mmc1.xlsx-1D_Immunotype-specific_genes-Supplementary_Table_1D_204_immunotype-specific_genes_defined_using_PAM_centroids_from_Supplementary_Table_1C

Genes (38): IGLL1, GAGE1, CSF3, IL23R, IL1A, IL24, AMBP, CTAGE1, MASP2, IL13RA2, ROPN1, DDX43, SEMG1, MAGEB2, IFNA7, PMCH, IL4, CTCFL, S100A12, IL1RAPL2, RRAD, MAGEC1, TAL1, TPTE, NCAM1, IL17B, CT45A1, BAGE, C8B, SYCP1, MASP1, IL22RA1, MAGEA3, MPPED1, MAGEC2, IL17F, PLA2G1B, CCL27
Column: mmc1.xlsx-1D_Immunotype-specific_genes-Unnamed_1

Genes (5): LCN2, CLEC5A, ALCAM, CXCL8, S100A7
Column: mmc1.xlsx-1D_Immunotype-specific_genes-Unnamed_2

Paper: PMC9386467
